Paper: PMC4743853
Source: Rummagene, which extracts columns of genes from supplementary tables. Genes are given as human symbols even where the study used another organism, and not in the table's order.

Column: pone.0148075.s002.xlsx-ANOVAResults_RMA_Filtered-Gene_Symbol
Caption: approximately 700 genes from MDCK and high siat7e-expressing MDCK cells can be found in **S1 Table**  List of the differentially expressed genes.Approximately 700 gene were detected as differentially expressed genes between parental MDCK and MDCK-siat7e cell lines.(XLSX)  Click here for additional data file
Genes (1644): A4GALT, AACS, ABCA1, ABCA8, ABCB6, ABCC1, ABCC3, ABCC5, ABCC8, ABCF1, ABHD5, ABI2, ABI3BP, ABLIM1, ABLIM3, ABTB1, ACADM, ACAT2, ACLY, ACP5, ACP6, ACSL3, ACSS1, ACTA2, ACYP2, ADA, ADAM15, ADAM28, ADAMTS6, ADAP1, ADD3, ADGRA3, ADGRB2, ADGRF1, ADGRL2, ADH4, ADORA2B, ADPRH, ADRA1B, ADRB2, AFAP1, AFG1L, AGA, AGR2, AGRN, AHI1, AHR, AIG1, AK1, AKAP12, AKT3, ALCAM, ALDH1A1, ALDH1L1, ALDH1L2, ALDH3A1, ALDH3B1, ALDH4A1, ALDH7A1, ALG8, ALKBH3, ALPK1, ALS2CL, AMPD1, AMPD3, ANAPC1, ANGPT1, ANK3, ANKHD1-EIF4EBP3, ANKRD1, ANKRD10, ANKRD13C, ANKRD22, ANKRD28, ANKRD44, ANKRD49, ANKRD9, ANKS1B, ANP32E, ANXA10, ANXA3, ANXA9, AP1G2, AP1M2, AP1S3, AP2A1, AP2S1, APLP1, APLP2, AQP3, AQP5, ARCN1, ARFIP2, ARG2, ARHGAP10, ARHGAP11A, ARHGAP24, ARHGAP6, ARHGAP8, ARHGDIB, ARHGEF16, ARHGEF5, ARL14, ARL2BP, ARL3, ARL6, ARMC9, ARMCX3, ARMCX5, ARRDC2, ARRDC3, ARSK, ARSL, ARVCF, ASB9, ASCC3, ASPM, ASRGL1, ATF3, ATF6B, ATF7IP, ATG4A, ATG5, ATG9B, ATL1, ATMIN, ATP10A, ATP1A1, ATP2C2, ATP6V1B1, ATP8A1, ATP8B2, ATP9B, AURKA, AURKB, AXL, B2M, B9D1, B9D2, BATF3, BAZ1A, BBS5, BBS7, BCAM, BCAR1, BCAT1, BCKDHA, BCL2, BCL2L14, BCL7A, BDH2, BFSP1, BGN, BHLHE41, BICC1, BICDL2, BIN1, BIN2, BIRC5, BLNK, BLVRB, BMAL1, BMP4, BMX, BNC1, BNC2, BNIP3L, BOC, BPHL, BRCA2, BRSK1, BSCL2, BSDC1, BSPRY, BST1, BTBD9, BTG2, BTG3, BUB1B, BYSL, C1QL1, C1QL3, C1R, C1S, C3, C5AR1, CA11, CA14, CA2, CA4, CA5B, CA9, CADM1, CADM4, CADPS2, CALCRL, CALR, CAMK1, CAMTA1, CAP2, CARHSP1, CARMIL1, CASP10, CBLB, CBLC, CBR4, CBY1, CCDC34, CCDC88A, CCDC89, CCDC90B, CCHCR1, CCL17, CCN1, CCN5, CCNA2, CCNB2, CCNB3, CCNC, CCND2, CCND3, CCNE2, CCNF, CCNJL, CCPG1, CD109, CD2AP, CD59, CD70, CD81, CD82, CD99, CDC20, CDC25C, CDC42BPG, CDC42EP5, CDC45, CDC5L, CDCA2, CDCA3, CDCA5, CDCA7L, CDCA8, CDH1, CDH16, CDH17, CDH2, CDH3, CDK14, CDK8, CDKN2C, CDNF, CDS1, CDT1, CELA1, CENPA, CENPF, CENPI, CENPO, CENPQ, CENPT, CENPU, CENPV, CEP170, CEP89, CERK, CFAP36, CFB, CFI, CGN, CGREF1, CHCHD6, CHCHD7, CHD7, CHML, CHMP2B, CHMP4A, CHN2, CHORDC1, CHPT1, CHRM3, CHST1, CHST2, CHST4, CHSY1, CIAPIN1, CIDEC, CISH, CITED2, CKAP2, CKAP2L, CKAP4, CLCN2, CLDN1, CLDN3, CLDN4, CLDN7, CLIC2, CLIC3, CLIP2, CLIP3, CLPB, CLPTM1, CLSTN1, CLXN, CNGA1, CNKSR1, CNN2, CNN3, CNNM4, CNRIP1, CNTNAP4, COG6, COL12A1, COL15A1, COL17A1, COL1A1, COL1A2, COL3A1, COL4A1, COL4A2, COL5A1, COL5A2, COL6A1, COLGALT1, CORO1A, CORO1B, CORO2A, COX17, CP, CPAP, CPE, CPEB4, CPNE8, CPT1C, CPT2, CRADD, CRB3, CREB3L1, CREBZF, CRLF1, CROT, CRTAP, CRYAB, CRYL1, CSDE1, CSF1, CSF2, CSNK1G3, CSNK2B, CSPG5, CST6, CTH, CTNND1, CTSF, CTSK, CTSO, CTSS, CTSV, CUBN, CUL3, CUTA, CUTC, CWC15, CWC27, CXCL16, CYFIP2, DAAM1, DAB2, DAP, DAPK1, DBN1, DCAF6, DCK, DCLK2, DCN, DDIT3, DDO, DDR1, DDR2, DDX21, DEF8, DEGS1, DEGS2, DENND2A, DENND2C, DENND4A, DENND5A, DEPDC1, DEPDC1B, DEPDC7, DEPTOR, DGAT1, DHCR24, DHCR7, DHRS13, DHRS2, DHRS4, DHRS9, DIDO1, DISC1, DKK1, DKK3, DLC1, DLG3, DLGAP5, DMAC2L, DMRTA1, DMWD, DMXL2, DNAI4, DNAI7, DNAJB4, DNAJB9, DNAJC3, DNASE2, DNM3, DOCK11, DOCK8, DOLK, DOP1B, DPP4, DPYD, DPYSL3, DQX1, DSC2, DSE, DSG2, DSG3, DTNB, DUSP10, DUSP14, DUSP18, DUSP23, DUSP5, DYNLT2B, E2F1, E2F8, EBF4, ECH1, ECHDC1, ECM1, ECT2, EDN1, EDNRA, EEA1, EEPD1, EFCAB7, EFHD1, EFNB1, EGFR, EGLN3, EGR1, EHBP1, EHBP1L1, EHD2, EHD4, EHF, EHMT2, EIF2AK2, EIF2AK3, ELF3, ELMO3, ELMOD2, ELOVL6, ELOVL7, EML1, EML4, EMP2, EMP3, ENO2, ENO3, ENPP1, ENPP5, ENSA, ENTPD6, EPAS1, EPB41L1, EPB41L4B, EPB41L5, EPCAM, EPGN, EPHA1, EPHX1, EPHX2, EPOR, EPS8L1, ERBB2, ERBB3, ERCC6L, ERO1A, ERO1B, ERP29, ESCO2, ESPL1, ESRP1, ESRP2, ETFB, ETFRF1, ETHE1, ETV1, ETV5, EVPL, EXD1, EXOSC8, EXTL2, F11R, F3, FA2H, FABP3, FABP5, FADS1, FADS2, FAH, FANCD2, FANCE, FANCM, FAR2, FARP1, FASN, FBLN1, FBXL4, FBXO25, FBXO30, FBXO32, FCGRT, FDFT1, FDPS, FERMT1, FGD4, FGF14, FGF2, FGF21, FGFBP1, FGFR1, FGFR2, FH, FHOD1, FICD, FIGNL1, FKBP10, FKBP14, FKBP1B, FKBP7, FKBP9, FLNC, FLOT1, FLRT2, FLT1, FMNL3, FN1, FNBP1L, FOS, FOSB, FOXA2, FOXF1, FOXO1, FRK, FRMD4A, FRMD4B, FRMD6, FRRS1, FRY, FST, FSTL1, FUCA2, FUT1, FUT2, FXYD6, FYB1, FYN, GAA, GAB1, GAD2, GADD45G, GAL3ST2, GALE, GALNS, GALNT16, GALNT3, GALNT6, GALNT7, GANAB, GAP43, GAS1, GATA3, GBE1, GBP1, GBP5, GBP6, GBX2, GCAT, GCNT1, GCNT4, GDPD3, GEMIN6, GEN1, GFUS, GGA2, GHR, GJA1, GJB4, GJC1, GK, GLB1, GLCCI1, GLG1, GLT1D1, GLT8D2, GM2A, GMFG, GMPPA, GMPR, GMPS, GNB1L, GNG11, GNG4, GNL1, GNMT, GOLIM4, GOLM2, GPANK1, GPC1, GPC3, GPC6, GPHRA, GPNMB, GPR18, GPR87, GPRC5A, GPRC5B, GPRC5C, GPSM2, GRAMD1A, GRAMD1C, GRB7, GRHL2, GRHL3, GRIP1, GSR, GTF2H4, GTF3C6, GTPBP2, GTPBP3, GTSE1, GUCY1A1, GUSB, HABP4, HAS2, HBEGF, HCK, HDDC2, HECA, HERC6, HGD, HGF, HGFAC, HHAT, HHEX, HIBADH, HIP1R, HIVEP2, HLA-DMA, HLTF, HMBOX1, HMGB1, HMGB2, HMGB3, HMGCR, HMGCS1, HMMR, HNF1B, HOMER2, HOMER3, HOOK2, HOXB13, HOXB4, HPCAL1, HPSE, HS3ST1, HS3ST3B1, HSD11B1L, HSD17B11, HSD17B14, HSD17B7, HSF2, HSPA13, HSPA2, HSPA4L, HSPB8, HVCN1, HYAL1, HYOU1, ICA1, ICAM1, ICOSLG, ID1, ID3, IDH1, IFI44, IFIH1, IFRD1, IFT122, IFT172, IFT22, IFT27, IFT57, IFT80, IFT81, IGF2BP1, IGFBP4, IGSF9, IL11, IL13RA1, IL15RA, IL1RN, IL22RA1, IL23A, IL5, IL6ST, ILK, IMP4, INCENP, INSIG1, INTS4, INTS6L, IPO7, IQCE, IRF5, IRF6, IRX2, ISCA1, ISG15, ISG20, ISOC2, ITGA1, ITGA10, ITGA5, ITGA7, ITGB5, ITGB6, ITGB7, ITM2C, IVNS1ABP, JAK2, JAM2, JAM3, JPT1, JUP, KAT2B, KCNN4, KCTD14, KCTD16, KCTD9, KDELR3, KIF11, KIF15, KIF18A, KIF20B, KIF22, KIF23, KIF2C, KIF3C, KIFC1, KITLG, KLC1, KLC3, KLC4, KLF6, KLHDC1, KLHDC3, KLHL26, KLHL5, KNL1, KRT16, KRT18, KRT7, KRTCAP3, KYAT1, KYAT3, LAD1, LAMA3, LAMA4, LAMB1, LAMB3, LAMC2, LAMP2, LANCL2, LARGE1, LARP1B, LARP6, LBH, LBR, LCN2, LCP1, LETM2, LGALS4, LGALS8, LGR4, LIMD2, LIN7C, LIPG, LIPH, LIX1L, LLGL2, LMAN1, LMNB1, LMO2, LOX, LOXL2, LPAR2, LRIG3, LRP1, LRP12, LRPAP1, LRR1, LRRC49, LRRC4C, LRRC8C, LRRK1, LRRK2, LSM10, LSR, LTBP1, LTBP3, LTBP4, LUM, LXN, LY75, LYZL6, LZTFL1, MAD2L1, MAD2L1BP, MAL2, MALL, MANF, MANSC1, MAP1B, MAP1LC3B, MAP3K12, MAP3K5, MAP7, MAPK13, MAPK8IP1, MAPKAPK5, MAPRE2, MARCKSL1, MARK1, MARK2, MARK3, MARVELD2, MARVELD3, MBOAT1, MBP, MCL1, MCM10, MCU, MCUB, MDFIC, MDH1B, ME1, ME3, MEA1, MECR, MED17, MED23, MEF2A, MEGF9, MEIS2, MELK, METRNL, MGST2, MICAL2, MIOX, MKS1, MLF1, MLLT3, MLX, MMP1, MMP14, MMP15, MMP19, MMP28, MNDA, MOB3B, MOCOS, MPPED2, MPZL2, MRAS, MRE11, MREG, MRPL17, MRPL48, MRPL57, MRPS18A, MRPS18B, MRPS21, MSMO1, MST1R, MSTO1, MT1E, MT2A, MTHFD1, MTHFD2, MTMR11, MUC1, MUC20, MYBL2, MYL5, MYO19, MYO1E, MYO3A, MYO5B, MYO5C, MYO6, MYO9B, MYOCD, MYOZ1, NAB2, NAGK, NAMPT, NANS, NAPRT, NARS2, NAT9, NAV1, NCAPD2, NCAPG, NCAPH, NCEH1, NCK2, NCOA7, NCSTN, NDC80, NDRG2, NDRG4, NECAB3, NECTIN4, NEDD4L, NEDD9, NEGR1, NEIL2, NEK2, NELFE, NET1, NETO2, NEU1, NFE2L2, NFIC, NFKBIA, NFYA, NGEF, NGF, NHERF2, NHSL1, NID2, NIPAL2, NIPAL3, NISCH, NKAIN1, NKIRAS1, NME5, NNT, NOL7, NOTUM, NOVA1, NPDC1, NPEPPS, NPHP1, NPNT, NPR3, NQO1, NR1D2, NR1H4, NR2F1, NR2F2, NR4A1, NR4A2, NRG1, NRM, NRP2, NSDHL, NT5C2, NT5E, NTN4, NTRK1, NUDT1, NUP37, NUP58, NUP98, NUSAP1, OAF, OAS1, OAS2, OAZ2, OCA2, OCLN, OGT, OLFM1, OLFML3, OPRD1, ORC1, ORMDL2, OSBPL10, OSBPL3, OSBPL6, OSGEPL1, OSGIN1, OVOL2, OXCT1, P2RX1, P3H1, PAAF1, PAFAH1B3, PAK3, PALS1, PAM, PAN3, PARD3, PARD6B, PARVB, PATJ, PAX6, PBK, PCBP2, PCCA, PCDH1, PCGF5, PCGF6, PCK2, PCM1, PCMT1, PCMTD1, PCOLCE, PCOLCE2, PCP4, PCSK6, PCYOX1, PCYT1A, PDCD4, PDE4B, PDE4DIP, PDGFC, PDGFRA, PDGFRL, PDIA4, PDIA5, PDK4, PDLIM7, PDPN, PDRG1, PDSS2, PDZK1IP1, PECAM1, PECR, PELI1, PERP, PGM2L1, PHF10, PHF13, PHLDA1, PHYHIPL, PHYKPL, PICALM, PIGK, PIGS, PIK3C2A, PIK3C2B, PIM1, PIPOX, PIR, PITX1, PKD1, PKD2, PKIG, PKP3, PLA2G15, PLA2G3, PLA2G7, PLA2R1, PLAAT3, PLAAT4, PLAU, PLAUR, PLCB1, PLCD1, PLCG1, PLCL2, PLD3, PLEK2, PLEKHA3, PLEKHF1, PLEKHG3, PLEKHG6, PLEKHH3, PLEKHN1, PLEKHO1, PLEKHO2, PLIN2, PLK1, PLK4, PLOD1, PLOD3, PLPP3, PLS1, PLS3, PLSCR1, PLSCR4, PLXNB1, PLXND1, PM20D1, PMP22, PNMA1, POLA2, POLH, POLR1C, POLR3D, POP4, PPAN, PPARG, PPFIBP2, PPL, PPM1G, PPM1H, PPP1R14C, PPP1R15B, PPP2R2A, PPP2R5A, PPP2R5D, PPP3CA, PPT2, PRAF2, PRC1, PRDM1, PRDX4, PRIM2, PRKAA2, PRKACB, PRKAR2A, PRKAR2B, PRKCH, PRKCZ, PRODH, PROM2, PRP4K, PRPS1, PRPSAP2, PRR11, PRRG2, PRRX1, PRSS23, PRSS8, PRUNE1, PSEN1, PSENEN, PSIP1, PSMB1, PSMB10, PTCD3, PTDSS2, PTER, PTGER2, PTGES, PTGFRN, PTGS2, PTPN3, PTPN6, PTPRD, PTPRE, PTPRM, PTPRR, PYGO1, QKI, QPCT, QRFP, QRSL1, QSOX1, RAB11FIP4, RAB13, RAB19, RAB25, RAB27B, RAB29, RAB2B, RAB32, RAB3D, RAB3IL1, RAB4B, RAB6A, RACGAP1, RAD18, RAD51, RALGPS2, RARB, RASA3, RASA4, RASAL1, RASEF, RASGEF1B, RASGRP2, RASSF6, RASSF7, RASSF8, RAVER2, RBBP4, RBKS, RBM47, RBP1, RBP4, RBPJ, RCAN1, RCE1, RCN2, RDH11, RECK, REEP4, RENBP, REPS1, REPS2, RETSAT, RFC3, RFXAP, RGL1, RGS12, RGS17, RGS2, RGS22, RHBDL2, RHOB, RHOD, RHOG, RHOQ, RHOT1, RHOV, RIOK1, RIPK4, RMND5A, RNASE1, RNASET2, RND1, RNF121, RNF13, RNF130, RNF141, RNF144B, RNF146, RNF19A, RNF217, ROGDI, RPGR, RPGRIP1L, RPH3AL, RPL10A, RPL22L1, RPL35, RPL36AL, RPL7L1, RPS10, RPS6KA1, RPS6KA2, RPUSD3, RRAGD, RRAS2, RRM1, RSAD2, RTKN, RTN4IP1, RTP4, RUSC2, S100A2, S100A4, S100A5, S100A8, S1PR2, SAMD9L, SASH1, SAT1, SAXO6, SC5D, SCARB1, SCARB2, SCD, SCD5, SCFD2, SCHIP1, SCN1B, SDC1, SDF2L1, SEC11C, SEC14L2, SEC22C, SEC24D, SEMA3A, SEMA5A, SEPHS2, SERHL2, SERINC1, SERINC5, SERPINB8, SERPINE1, SERPINF1, SERTAD1, SESN1, SESTD1, SETD6, SF3B5, SFTA2, SFXN3, SGK1, SGMS2, SGO1, SGO2, SH2D3A, SH3BP1, SH3BP2, SH3BP5, SH3GL3, SH3KBP1, SHCBP1, SHOX2, SHROOM1, SHROOM3, SIGLEC15, SKIL, SLAIN1, SLC11A2, SLC12A2, SLC16A12, SLC16A3, SLC16A7, SLC20A1, SLC25A12, SLC25A15, SLC25A33, SLC25A38, SLC27A1, SLC27A4, SLC29A1, SLC2A1, SLC2A13, SLC2A3, SLC2A9, SLC35A2, SLC35B2, SLC37A1, SLC37A2, SLC38A5, SLC39A4, SLC43A3, SLC44A1, SLC44A3, SLC45A4, SLC4A11, SLC50A1, SLC66A3, SLC6A8, SLC7A1, SLC9A8, SLC9B1, SLCO4A1, SLMAP, SMAD9, SMARCA2, SMARCD3, SMARCE1, SMC1A, SMYD2, SNAI2, SNRPA1, SNTA1, SNX10, SNX18, SOCS2, SOCS5, SORBS3, SORL1, SORT1, SOX2, SOX5, SOX9, SPA17, SPAG4, SPAG5, SPARC, SPATA17, SPATS2, SPC25, SPECC1, SPHK1, SPINK2, SPINK5, SPINT1, SPINT2, SPIRE2, SPP2, SPSB1, SPTBN2, SQLE, SREBF2, SRGAP2, SRGN, SRPK1, SRPX2, SRSF7, SSBP2, SSBP4, SSU72, ST14, ST3GAL1, ST3GAL4, ST6GAL1, ST6GALNAC1, ST6GALNAC5, ST6GALNAC6, ST8SIA6, STAP2, STARD3NL, STARD6, STARD7, STAU2, STBD1, STC2, STEAP1, STEAP2, STIL, STK17A, STK32C, STK35, STK38, STK38L, STK39, STK4, STOM, STOX2, STRA6, STRBP, STX2, STX4, SULF2, SULT1C4, SUPT3H, SVIL, SYNCRIP, SYNE1, SYNE2, SYT11, SYT4, SYTL2, SYTL5, SYVN1, TAB2, TACC1, TACC3, TAF11, TAF1D, TAGLN, TARS2, TATDN2, TBC1D19, TBC1D8, TBX2, TC2N, TCEA2, TCF4, TCIRG1, TCN2, TCTN2, TDP1, TDRD7, TEAD3, TEC, TES, TFCP2L1, TFF1, TFPI, TFPI2, TFRC, TGFB1, TGFB1I1, TGFB2, TGFBR3, TGM2, THBS1, THBS3, THNSL1, THSD1, TIAM2, TIE1, TIMP1, TIMP3, TINAGL1, TIPARP, TJP3, TKT, TLE4, TLR1, TM4SF1, TM7SF2, TMC4, TMC6, TMED1, TMEFF2, TMEM47, TMOD1, TMPO, TMPRSS11E, TMPRSS4, TMX1, TMX4, TNFAIP3, TNFRSF21, TNFSF11, TNFSF18, TNIK, TNK1, TNS4, TOM1L1, TOP2A, TPD52, TPD52L1, TPM2, TPMT, TPX2, TRAF3, TRAIP, TRIM16, TRIM21, TRIM25, TRIP13, TRPS1, TSC22D3, TSG101, TSHZ1, TSPAN13, TSPAN14, TSPAN5, TSPAN9, TSPYL2, TTC22, TTC3, TTK, TUBB, TUBB2A, TUBB2B, TUBE1, TUFT1, TULP4, TUSC3, TUT7, TWF1, TWIST1, TWSG1, TXNIP, TXNRD1, TXNRD3, TYRO3, TYW3, UBA7, UBASH3B, UBE2D1, UBE2E2, UBE2E3, UBE2J1, UBE2Q2, UBE2T, UBR2, UBXN8, UCHL1, UCHL3, UCP2, UEVLD, UGGT2, UNC45B, UNC5B, UPF3B, UPK1B, UPK3A, USF2, USP13, USP18, USP22, USP25, USP4, UST, VAMP5, VAMP8, VANGL1, VASH2, VAT1, VCAN, VEGFC, VGLL1, VILL, VKORC1, VLDLR, VNN1, VPS13A, VPS36, VRK1, WDR46, WDR47, WDR90, WFDC2, WFS1, WIPI1, WNT5A, WNT7A, WSB1, WWC1, WWOX, XKR8, XPO5, YIF1B, YPEL5, ZBTB1, ZBTB20, ZBTB38, ZBTB8A, ZCCHC2, ZDHHC21, ZDHHC9, ZEB1, ZEB2, ZFAND2A, ZFP36L1, ZFP91, ZFYVE19, ZHX1, ZIC2, ZNF132, ZNF208, ZNF215, ZNF268, ZNF33A, ZNF451, ZNF514, ZNF532, ZNF594, ZNF70, ZNF704, ZNF85, ZNF99, ZNG1B, ZWINT
